Source: Rummagene, which extracts columns of genes from supplementary tables. Genes are given as human symbols even where the study used another organism, and not in the table's order.

Genes (2027): AAGAB, AAMDC, AARS1, AASDHPPT, ABCA4, ABCC10, ABCC3, ABCF2, ABHD12, ABHD16A, ABHD17C, ABITRAM, ABLIM1, ACAA1, ACAD10, ACAD11, ACOT9, ACTA2, ACTB, ACTG1, ACTR1A, ACTR6, ACYP1, ADAM17, ADAT1, ADGRF1, ADGRG6, ADIPOR1, ADM, ADNP, ADNP2, ADO, ADORA2B, ADPGK, ADPRS, ADRM1, AFF4, AFTPH, AGAP3, AGAP4, AGK, AGO1, AGRN, AHCY, AHNAK, AIP, AK2, AKIRIN1, AKIRIN2, AKR1B1, ALDH16A1, ALDH18A1, ALG13, ALKBH5, ALKBH7, ALPP, ALX1, AMD1, AMFR, AMMECR1, AMMECR1L, AMT, ANAPC1, ANAPC4, ANGEL1, ANKLE2, ANKRD13C, ANKRD35, ANKS1A, ANKZF1, ANO1, ANO8, ANTKMT, ANXA2, ANXA2R, AP2B1, AP3S1, APEH, APEX2, APH1A, APP, APPBP2, AQR, ARAF, ARAP3, ARF4, ARF5, ARFGAP1, ARFGAP2, ARHGAP12, ARHGAP17, ARHGAP27, ARHGEF10, ARHGEF12, ARHGEF17, ARHGEF19, ARHGEF2, ARL1, ARL15, ARL2, ARL5A, ARL5B, ARPC4, ARPC5, ARRDC4, ASB1, ASCC2, ASS1, ATF4, ATF6, ATG12, ATG14, ATG4D, ATP10B, ATP1A1, ATP1B1, ATP23, ATP5F1E, ATP5ME, ATP5MG, ATP5PD, ATP6AP1, ATP6V0C, ATP6V0D1, ATP6V1A, ATP6V1F, ATRAID, ATXN7L3, AUP1, AURKAIP1, AUTS2, B3GNT2, B3GNT6, BACE2, BAG3, BAG6, BANP, BBLN, BBS1, BBX, BCAR1, BCAS4, BCDIN3D, BCKDHB, BCKDK, BCL2L1, BCL2L13, BCS1L, BET1, BIRC3, BIVM, BLCAP, BLOC1S4, BLOC1S6, BLVRA, BLVRB, BMI1, BNIP2, BOK, BOLA2, BPHL, BPNT1, BRD1, BRD2, BRD3, BRF2, BRI3BP, BRMS1, BRPF3, BSPRY, BTAF1, BTBD1, BTBD2, BTBD6, BTF3, BTG2, BUB3, BUD23, BZW2, C17orf100, C19orf33, C19orf53, C1RL, C1orf115, C1orf52, C5orf15, C8orf76, C9orf40, C9orf78, CA2, CAB39, CACNG6, CADM4, CALCOCO1, CALM2, CAMLG, CANT1, CAP1, CAPRIN1, CAPZB, CARHSP1, CASK, CAST, CAV2, CAVIN1, CAVIN3, CBL, CBR3, CBX1, CBY1, CCDC112, CCDC120, CCDC174, CCDC32, CCDC47, CCDC50, CCDC51, CCDC6, CCDC90B, CCDC9B, CCNI, CCNK, CCNO, CCPG1, CCT6B, CCT8, CD24, CD2AP, CD2BP2, CD47, CD74, CDC16, CDC23, CDC34, CDC37, CDC42EP1, CDC42EP4, CDC50B, CDC5L, CDCA4, CDH13, CDK19, CDK2, CDK5, CDK5RAP1, CDK6, CDKN1B, CDR2L, CDS1, CEACAM5, CEBPZ, CEMIP2, CEP350, CEP44, CEP57, CEP85, CERCAM, CERT1, CETN2, CFAP69, CFD, CFDP1, CFL1, CFLAR, CHCHD1, CHCHD5, CHD8, CHM, CHMP1B, CHMP4B, CHRAC1, CHRNA5, CHST7, CIAO1, CIAO2B, CIAPIN1, CIPC, CKAP5, CKB, CKMT1B, CLCN7, CLDN12, CLDND1, CLEC2B, CLIC1, CLIC4, CLINT1, CLP1, CLPP, CLPTM1L, CLPX, CLYBL, CMTM6, CMTR2, CNDP2, CNIH4, CNN3, CNNM4, CNOT1, CNOT11, CNOT2, CNOT3, CNPPD1, COASY, COBLL1, COG2, COG4, COL16A1, COL17A1, COMMD3, COMT, COPA, COPE, COPRS, COPS6, COPS7B, COQ8A, COQ9, CORO1C, COX10, COX15, COX17, COX5A, COX5B, COX6A1, COX6C, COX7A2, COX7C, CPNE3, CPNE8, CPSF1, CPT2, CRACDL, CRAMP1, CRB3, CREBZF, CREG1, CRIP1, CRIP2, CRKL, CRLF3, CRLS1, CROT, CRTC3, CS, CSAG3, CSNK2A3, CSNK2B, CSRP2, CSTB, CTBP1, CTDNEP1, CTDSP2, CTDSPL, CTDSPL2, CTNNA1, CTNNBIP1, CTPS2, CTSH, CUL2, CUL5, CUL9, CUTC, CXADR, CXCL8, CYB5R3, CYBRD1, CYP2F1, CYSRT1, CYTH2, CZIB, DAAM1, DAGLB, DAXX, DAZAP2, DBI, DBT, DCAF5, DCAF6, DCAF7, DCAF8, DCK, DCTN2, DCTN6, DDIT4L, DDOST, DDRGK1, DDT, DDX19A, DDX19B, DDX21, DDX28, DDX41, DDX47, DDX56, DEDD, DEF6, DEGS1, DENND10, DENND11, DENND1B, DENND2D, DENND6A, DENND6B, DERA, DESI2, DEXI, DGUOK, DHCR24, DHRS1, DHRS2, DHRS7, DHX15, DHX32, DIAPH1, DIMT1, DIS3, DLG5, DLL1, DLST, DLX1, DLX5, DMAC2, DMAC2L, DMKN, DMWD, DNAAF3, DNAJA1, DNAJB11, DNAJB12, DNAJB6, DNAJC14, DNAJC24, DNAJC25, DNAJC8, DNASE2, DNM1L, DNTTIP1, DOK4, DOLK, DORIP1, DPH5, DPH7, DPM1, DPM3, DPYSL2, DRAP1, DSC2, DSG2, DSG3, DSTYK, DTWD2, DUS3L, DUSP1, DUSP10, DUSP11, DUSP14, DUSP18, DUSP22, DUSP3, DYNC1I2, DYNC2I2, DYNLRB1, DYRK4, DYSF, E2F3, E2F5, E4F1, EAF2, EBAG9, ECD, ECH1, ECPAS, EDAR, EDC4, EDEM2, EDF1, EDN1, EEF1G, EFCAB14, EFCAB7, EFEMP1, EFHD2, EFNA4, EFTUD2, EGR1, EHD4, EI24, EIF2AK1, EIF2B2, EIF2S1, EIF2S2, EIF3A, EIF3B, EIF3D, EIF3F, EIF3J, EIF3K, EIF3M, EIF4A1, EIF4A2, EIF4A3, EIF4EBP2, EIF5, ELF1, ELL, ELL3, ELMO3, ELOC, ELOF1, EMC2, EMC4, EMC6, EMC8, EMD, EML4, EMP1, ENKD1, ENTPD6, ENY2, EPCAM, EPHA1, EPHB3, EPHB4, EPHB6, EPN1, ERCC5, ERF, ERGIC3, ERLIN2, ERMARD, ERP27, ERRFI1, ESD, ESYT1, ETF1, ETFA, ETFRF1, ETS1, ETV3, ETV6, EVPL, EWSR1, EXO5, EXOC1, EXOC3, EXOSC1, EXOSC10, EXOSC5, EXOSC7, EXT1, EZH2, EZR, F12, F2RL1, FAAP100, FADD, FADS1, FAF1, FAF2, FAM110A, FAM111A, FAM120A, FAM120AOS, FAM13B, FAM20B, FAM234A, FAM241B, FAM24B, FAM3A, FAM3B, FAM91A1, FAR1, FARSB, FAT1, FBXL2, FBXO30, FBXO31, FBXO34, FBXO38, FBXO45, FBXW10B, FBXW2, FBXW7, FCGRT, FEM1A, FEZ2, FGD3, FGF11, FHIP2A, FIS1, FKBP1A, FKBP5, FLAD1, FLII, FLNB, FLT3LG, FLVCR2, FN3KRP, FNTA, FOS, FOSL1, FOXC1, FOXJ3, FOXN2, FOXO4, FRAT2, FRG1, FSAF1, FST, FTH1, FUCA1, FUNDC1, FXR2, GALC, GALNT4, GAPDH, GAR1, GARRE1, GATA3, GATAD1, GATAD2A, GBP1, GCSH, GDE1, GEMIN4, GEMIN6, GFPT1, GFUS, GID8, GJB2, GLG1, GLO1, GLOD4, GLRX, GLRX3, GLS, GMEB2, GMFB, GNAI3, GNG5, GNL2, GOLGA3, GOLT1A, GOPC, GORAB, GORASP1, GOT2, GPBP1, GPN2, GPNMB, GPR108, GPR15LG, GRAMD4, GRHPR, GRN, GRPEL1, GSDME, GSE1, GSTA4, GSTM3, GTF2A2, GTF2B, GTF2E2, GTF2F1, GTF2F2, GTF2H5, GTF3C2, GTPBP4, GTPBP6, GUK1, GYG1, H2AJ, H2AZ1, H3-3B, H3C7, H4C3, H4C5, HACD2, HACL1, HADHA, HAGH, HAPSTR1, HARS2, HAUS2, HBEGF, HDAC6, HEATR5A, HEATR5B, HEBP2, HECA, HECTD3, HERPUD1, HES1, HES2, HES4, HIBADH, HIBCH, HIC2, HIF1A, HINT1, HINT3, HLA-A, HLA-DMA, HLA-DRA, HLA-DRB5, HMGCL, HMGN1, HNRNPA0, HNRNPA1, HNRNPD, HNRNPLL, HNRNPR, HNRNPU, HOXA5, HOXC13, HOXD10, HPS1, HRAS, HSBP1, HSCB, HSD17B12, HSD17B4, HSP90AB1, HSP90B1, HSPA1A, HSPA1B, HSPA4, HSPA9, HSPB3, HTATIP2, IBTK, ICMT, ID2, ID3, IDH3B, IDH3G, IER5, IFI16, IFI27L1, IFIT2, IFITM2, IFNGR1, IFT172, IFT25, IGF2BP3, IGF2R, IGSF3, IGSF9, IL11, IL13RA1, IL18, IL20RB, IL7R, ILF2, IMMP2L, IMPA1, IMPDH1, IMPDH2, INAVA, INCENP, ING2, INIP, INO80B, INO80E, INPP5A, INPP5E, INPPL1, INTS11, INTS3, INTS6, INTS8, IP6K1, IP6K2, IPO4, IPO8, IQCK, IQGAP1, IRAK1, IRF1, IRF5, IRF9, IRX3, ISCA1, ISCU, ISOC1, ISY1, ISYNA1, ITGA2, ITGA3, ITGB3BP, ITM2C, ITPA, ITPR3, ITPRIPL2, IWS1, JAG1, JARID2, JAZF1, JKAMP, JUN, JUNB, JUND, JUP, KANSL2, KAT2B, KAT6A, KAT8, KATNB1, KATNIP, KCNK6, KCNMB4, KCTD20, KCTD9, KDELR1, KDF1, KDM3A, KDM6A, KHDRBS1, KIAA1671, KIAA2013, KIF1C, KIF21A, KIF3B, KIFC2, KLC1, KLF4, KLF6, KLHDC3, KLHDC4, KLHL2, KLHL5, KMT5A, KMT5B, KPNA6, KRT14, KRT5, KRT6B, KRT7, KRT8, KRT80, KTN1, KYAT3, KYNU, LAD1, LAGE3, LAMA5, LAMC1, LAMTOR3, LAPTM4B, LARP7, LAS1L, LASP1, LCMT1, LDOC1, LEMD2, LETMD1, LGALS3, LHFPL2, LHFPL6, LILRB3, LIMA1, LIME1, LITAF, LMBRD1, LMF2, LONP1, LPAR2, LPCAT2, LPP, LRG1, LRP8, LRPAP1, LRRC1, LRRC57, LRRC58, LRRC61, LRRC8D, LSM1, LSM3, LSM7, LTB4R, LTO1, LUZP1, LYPD1, LYPD2, LYRM2, LYSMD2, LZTR1, MACIR, MACROH2A2, MALSU1, MAN2B1, MANBA, MAOA, MAP2K4, MAP3K12, MAP3K6, MAP4K3, MAP4K5, MAPK12, MAPK1IP1L, MAPKAPK3, MAPRE1, MAPRE3, MARCHF6, MARCKS, MARF1, MARK2, MAT2B, MATN2, MATR3, MAX, MB21D2, MBOAT7, MCAT, MCL1, MCM3AP, MCTS1, MCUB, MDGA1, ME2, MED10, MED20, MED25, MED30, MED6, MED7, MET, METAP1, METRNL, METTL13, METTL5, MEX3C, MFAP1, MFAP3, MFNG, MGME1, MGST3, MIB2, MID1, MIEF1, MIER2, MIF, MIMS2, MINDY1, MINPP1, MIOS, MIS12, MISP, MITD1, MKLN1, MKRN1, MKRN2, MLEC, MMAB, MOB1A, MOB4, MOCOS, MON2, MORC2, MORC3, MOSPD2, MPHOSPH10, MPST, MPV17, MR1, MRFAP1, MRPL13, MRPL14, MRPL18, MRPL2, MRPL22, MRPL32, MRPL33, MRPL34, MRPL36, MRPL37, MRPL38, MRPL42, MRPL48, MRPL55, MRPS10, MRPS12, MRPS14, MRPS15, MRPS2, MRPS22, MRPS24, MRPS34, MRPS6, MRTFA, MSRB2, MST1, MT1A, MT2A, MTA1, MTAP, MTCP1, MTF2, MTHFD1L, MTIF3, MTM1, MTMR14, MTMR4, MTRF1L, MTRR, MTSS1, MUL1, MUS81, MVB12A, MYB, MYC, MYCBP2, MYEOV, MYL12A, MYO1B, MYO1D, MYPOP, N4BP2L2, NAA50, NAB1, NABP2, NADSYN1, NAMPT, NANS, NAPB, NAV1, NAXD, NCBP2, NCEH1, NCK2, NCOA4, NCOA6, NCSTN, NDRG1, NDST2, NDUFA1, NDUFA10, NDUFA12, NDUFA2, NDUFA3, NDUFAF7, NDUFB10, NDUFB11, NDUFB8, NDUFC1, NDUFS4, NDUFS5, NDUFS8, NDUFV1, NECAP1, NECTIN3, NEMF, NEMP1, NET1, NFE2L1, NFIX, NFYC, NGLY1, NHERF1, NHLRC2, NHLRC3, NHP2, NIBAN1, NIF3L1, NIFK, NIPA1, NIPAL3, NIPSNAP1, NLRX1, NME2, NME3, NMRAL1, NMRK1, NMU, NNT, NOB1, NOL6, NOL8, NONO, NOP10, NOP16, NOP53, NOSIP, NOTCH1, NOXA1, NPC2, NPDC1, NPEPPS, NPM3, NR1H3, NRBP2, NRIP3, NSMF, NSUN4, NT5C2, NTHL1, NUAK1, NUBPL, NUCB2, NUCKS1, NUDC, NUDT1, NUDT3, NUDT6, NUDT7, NUP107, NUP205, NUP214, NUP62, NUP88, NXF1, NXN, NXT1, OARD1, OCIAD1, OCRL, ODC1, OFD1, OGDH, OLFML2A, OPA1, OPLAH, OPTN, ORC3, ORMDL3, OSBP, OSBPL10, OSBPL7, OSBPL9, OSGIN1, OSTC, OSTF1, OTUD6B, OVOL2, OXA1L, OXR1, OXSR1, P4HB, PAAF1, PABPC4, PACSIN3, PAFAH1B3, PAFAH2, PAK1, PALD1, PALLD, PALS1, PAM, PAPSS1, PARK7, PARL, PARN, PARP12, PARP9, PATL1, PAWR, PBDC1, PBX1, PCBP1, PCID2, PCLAF, PCM1, PCMT1, PCYOX1, PCYOX1L, PDCD10, PDCD5, PDCD6, PDE6D, PDHA1, PDIA6, PDK4, PDP1, PDRG1, PDS5A, PDSS2, PDXDC1, PDXK, PDZD2, PELO, PERP, PEX14, PFDN5, PFN1, PGAP3, PGM1, PGRMC1, PGRMC2, PHF5A, PHGDH, PHIP, PHKB, PHLDA1, PHLDB2, PHYH, PHYKPL, PI3, PI4KB, PIAS3, PICALM, PIGB, PIGC, PIGF, PIGH, PIGP, PIGR, PIGT, PIGU, PIGY, PIK3C2A, PIK3C2B, PIK3C3, PIK3R2, PIM3, PIN1, PIP4K2A, PIR, PITHD1, PITPNB, PLAAT3, PLAC8, PLCD3, PLCE1, PLEKHA6, PLEKHB2, PLEKHF1, PLEKHG3, PLIN3, PLPP5, PLS1, PLSCR1, PLTP, PLXNA1, PMM1, PMM2, PMPCB, PNISR, PNKP, PNN, POC5, POLB, POLE3, POLM, POLR2C, POLR2G, POLR2I, POLR2J2, POLR2J3, POLR3A, POLR3C, POLR3D, POLR3F, POLR3GL, POLRMT, POM121C, POMGNT1, POP4, POR, POTEF, PPA1, PPAT, PPCS, PPFIA1, PPHLN1, PPIA, PPIAL4A, PPIH, PPP1CA, PPP1R12A, PPP1R12C, PPP1R14B, PPP1R2, PPP1R35, PPP1R3D, PPP2CA, PPP2CB, PPP2R3C, PPP3R1, PPP6R3, PPRC1, PPTC7, PRADC1, PRCP, PRDM4, PRDX1, PRDX5, PREP, PRKAA1, PRKAB1, PRKRA, PRMT2, PRMT5, PRNP, PRPF31, PRPF8, PRPSAP1, PRPSAP2, PRR14, PRR7, PRRG2, PSAP, PSMA6, PSMB1, PSMB2, PSMB3, PSMC1, PSMC2, PSMC6, PSMD6, PSMD7, PSPC1, PTCD1, PTCD2, PTDSS1, PTDSS2, PTGER4, PTGES3, PTGFRN, PTGR2, PTK2, PTK6, PTK7, PTMS, PTPN1, PTPN11, PTPN12, PTPRB, PTPRK, PTTG1IP, PUF60, PUM1, PURB, PUS3, PWP1, PWWP2B, PYGB, PYGL, RAB18, RAB1A, RAB21, RAB25, RAB26, RAB29, RAB2B, RAB38, RAB3GAP1, RAB3IP, RAB4B, RAB5B, RAB5IF, RAB6A, RAB9A, RABL2B, RAC2, RAET1G, RAI1, RALB, RALGPS1, RALY, RANBP10, RAPGEF5, RAPGEFL1, RARS1, RASA2, RBBP6, RBBP7, RBCK1, RBIS, RBKS, RBM14, RBM15, RBM17, RBM18, RBM25, RBM26, RBM4B, RBMS2, RBMX2, RCL1, RDX, REC8, RECQL, RETSAT, REXO2, REXO4, RFX5, RFX7, RHBDD2, RHOC, RHOD, RHOT1, RHOT2, RIC8A, RIC8B, RILPL1, RIN1, RIPK4, RITA1, RMDN3, RMND1, RNASEH1, RNASEH2B, RNASEL, RNF103, RNF114, RNF115, RNF121, RNF135, RNF138, RNF141, RNF181, RNF20, RNF26, RNF31, RNGTT, RNMT, RNPS1, RPA1, RPA2, RPAIN, RPIA, RPL12, RPL13, RPL17, RPL21, RPL28, RPL3, RPL34, RPL36, RPL39L, RPL4, RPL5, RPL6, RPL9, RPLP0, RPP21, RPRD1A, RPS17, RPS2, RPS24, RPS29, RPS6KA3, RPS6KA4, RPS6KC1, RPS9, RPUSD1, RRAGA, RRN3, RRP7A, RSAD1, RSL1D1, RSPH3, RSPRY1, RSRC2, RSRP1, RSU1, RTCA, RTCB, RTL8C, RUNDC1, RUSF1, RUVBL2, RWDD2A, RXRB, S100A11, S100A12, S100A6, S100P, S100PBP, SACK1A, SACK1H, SAE1, SAFB, SAMM50, SAP18, SAP30, SARAF, SBDS, SBF1, SC5D, SCAND1, SCAP, SCD, SCGB1A1, SCNM1, SCNN1A, SCOC, SCPEP1, SCRIB, SCRN1, SCYL1, SCYL2, SDCBP, SDHAF1, SDHAF2, SDHB, SDHC, SDR42E1, SEC11A, SEC16A, SEC22B, SEC23IP, SEC61A1, SEC61G, SEC62, SECISBP2, SECISBP2L, SEL1L3, SELENOF, SELENOO, SELENOS, SEMA6A, SENP2, SEPTIN9, SERF2, SERINC3, SERPINB2, SERPINE2, SERPINH1, SERTAD1, SETD9, SF3A2, SF3A3, SF3B2, SFR1, SFSWAP, SFXN1, SGSH, SGSM3, SGTA, SH3BGRL2, SH3BGRL3, SH3GLB2, SH3RF2, SHB, SHCBP1, SHFL, SHISA5, SHLD2, SHMT2, SHOC2, SHROOM3, SIAH2, SIDT2, SIGMAR1, SIRAL2, SIX5, SKP2, SLC10A3, SLC12A2, SLC15A4, SLC18B1, SLC22A17, SLC25A10, SLC25A19, SLC25A5, SLC25A6, SLC27A2, SLC27A3, SLC29A2, SLC30A7, SLC30A9, SLC33A1, SLC35A5, SLC35C1, SLC35D2, SLC35E1, SLC35F6, SLC35H1, SLC38A1, SLC38A2, SLC3A2, SLC45A4, SLC4A11, SLC4A1AP, SLC52A3, SLC5A6, SLC66A2, SLC7A1, SLC7A7, SLC8B1, SLCO1B3, SLCO4A1, SLMAP, SLU7, SMARCA1, SMARCAL1, SMARCB1, SMC3, SMG9, SMIM11, SMIM14, SMIM19, SMIM7, SMS, SMUG1, SMYD3, SMYD4, SNAP29, SNAPC4, SNCAIP, SND1, SNRNP27, SNRNP70, SNRPA, SNRPA1, SNRPB, SNRPB2, SNRPG, SNTB2, SNUPN, SNX17, SNX2, SNX22, SNX27, SNX3, SNX30, SNX4, SON, SORL1, SOX13, SOX15, SP110, SP3, SPAG7, SPAG9, SPATA2L, SPCS1, SPECC1, SPG11, SPG21, SPIDR, SPINT2, SPOCD1, SPON2, SPPL3, SPRED1, SPRY2, SPSB1, SPTAN1, SPTSSA, SRD5A1, SRI, SRP19, SRP68, SRPK2, SRPRA, SRRM1, SRRM2, SRSF2, SRSF7, SRSF9, SS18, SS18L2, SSB, SSH2, SSPN, ST3GAL1, ST3GAL5, ST6GALNAC2, ST6GALNAC4, STARD3NL, STARD5, STARD7, STAT3, STAT6, STIM1, STIP1, STK10, STK25, STK36, STK39, STMN3, STOML2, STRBP, STRN4, STT3B, STX3, STX5, STX7, STX8, SUGP1, SUGT1, SUMF2, SUN1, SUN2, SUPT4H1, SURF1, SURF4, SURF6, SUSD1, SUZ12, SVBP, SWAP70, SYAP1, SYS1, SYTL2, SYTL4, TAF10, TAF12, TAF5, TAF6L, TAGLN, TAMM41, TAP1, TARS1, TBC1D10B, TBC1D13, TBC1D2, TBC1D2B, TBC1D7, TBC1D9, TBC1D9B, TBCA, TBCB, TBL2, TBP, TCEA3, TCFL5, TCHP, TCIM, TCTN1, TDG, TDRD7, TEAD2, TENT4A, TERF2, TESK1, TEX10, TFAP2A, TFAP2C, TFB1M, TFIP11, TFPT, TFRC, TGFBI, TGM1, TGM2, THAP11, THBD, THEM6, THOC1, THOC3, THOC6, THOC7, THUMPD1, THYN1, TIA1, TJP3, TLE1, TLE4, TLR5, TM2D1, TM4SF1, TM7SF2, TM9SF2, TMBIM4, TMBIM6, TMED1, TMED2, TMED5, TMEM106C, TMEM115, TMEM116, TMEM125, TMEM126A, TMEM126B, TMEM131, TMEM134, TMEM147, TMEM158, TMEM160, TMEM167B, TMEM170A, TMEM179B, TMEM181, TMEM191B, TMEM203, TMEM208, TMEM254, TMEM258, TMEM259, TMEM42, TMEM43, TMEM50A, TMEM54, TMEM69, TMUB2, TMX3, TNFRSF14, TOMM34, TOMM6, TOPBP1, TOR1B, TP53I13, TP53RK, TP63, TPD52L1, TPI1, TPMT, TPP1, TPRN, TRA2B, TRABD, TRAPPC12, TRAPPC13, TRAPPC2L, TRAPPC3, TRAPPC4, TRAPPC6A, TRIM13, TRIM31, TRIM56, TRIOBP, TRIP11, TRIR, TRIT1, TRMT1, TRNP1, TRPC4AP, TRPV4, TSC1, TSEN54, TSG101, TSLIG2, TSLIG3A, TSPAN14, TSPAN3, TSPYL2, TST, TTC23, TTC4, TTC8, TTC9C, TTLL5, TTPAL, TUBA4A, TUFM, TUFT1, TUG1, TUT1, TUT7, TVP23B, TWF2, TXNDC12, TYW1B, U2SURP, UBA5, UBA52, UBA7, UBAC1, UBAC2, UBALD1, UBAP2L, UBB, UBE2E1, UBE2E3, UBE2F, UBE2G1, UBE2I, UBE2J1, UBE2V2, UBE4A, UBL3, UBN2, UBQLN2, UBXN1, UBXN2A, UFC1, UFSP2, UIMC1, UNC50, UNC93B1, UNKL, UPF2, UPF3B, UQCC1, UQCC3, UQCRC2, UQCRFS1, UQCRH, UQCRHL, URGCP, URI1, URM1, USO1, USP10, USP21, USP24, USP3, USP4, USPL1, UST, UTP11, UTP6, UVRAG, VAMP2, VANGL2, VCF1, VDAC1, VDAC3, VEGFC, VEZF1, VGF, VHL, VIPR1, VIRMA, VKORC1L1, VPS25, VPS26B, VPS26C, VPS28, VPS33B, VPS35, VPS37B, VPS37C, VPS52, VRK3, VWA8, WAC, WAPL, WASHC1, WASHC3, WASL, WDR1, WDR20, WDR45B, WDR46, WDR54, WDR74, WDR82, WHRN, WSB1, WWC1, XPNPEP1, XPNPEP3, XPO5, XPR1, XRCC1, XRCC6, XYLT2, YARS1, YARS2, YBX1, YEATS4, YIF1A, YIPF1, YIPF3, YPEL2, YPEL5, YTHDC1, YTHDF2, YWHAH, YWHAQ, YWHAZ, YY1, ZBED1, ZBED2, ZBTB21, ZBTB22, ZBTB33, ZBTB4, ZBTB45, ZBTB7A, ZC3H12A, ZC3H15, ZC3H3, ZDHHC23, ZDHHC3, ZDHHC7, ZDHHC8, ZFAND2A, ZFAND6, ZFYVE21, ZFYVE26, ZHX2, ZIC2, ZMYM1, ZMYND19, ZNF112, ZNF146, ZNF185, ZNF195, ZNF212, ZNF217, ZNF219, ZNF274, ZNF277, ZNF280D, ZNF281, ZNF282, ZNF317, ZNF324, ZNF350, ZNF358, ZNF395, ZNF410, ZNF419, ZNF426, ZNF430, ZNF451, ZNF513, ZNF548, ZNF579, ZNF598, ZNF618, ZNF627, ZNF668, ZNF672, ZNF674, ZNF768, ZNF773, ZNF786, ZNF816, ZNF823, ZNF830, ZNF839, ZNHIT1, ZRANB2, ZSWIM1, ZSWIM4, ZSWIM6, ZSWIM7, ZW10, ZYG11B
Column: oncotarget-03-132-s001.xls-Sheet1-SYMBOL_3
Caption: run in parallel (see Methods). The lists of locations and transcription Units are in **Supplementary Tables 1**

Genes (1707): AAMDC, AAMP, ABCA1, ABHD16A, ABHD18, ABHD3, ABHD4, ABHD5, ABHD8, ABI1, ABLIM2, ABTB1, ABTB2, ACBD3, ACD, ACKR3, ACSF2, ACSL1, ACSS2, ACTA2, ACTR6, ADA, ADAM8, ADAMTSL5, ADCY4, ADCY6, ADGRA2, ADGRF1, ADIPOR1, ADIPOR2, ADM, ADM2, ADORA2B, ADPRM, ADPRS, ADRB2, AFF4, AFTPH, AGAP3, AGTRAP, AHCYL1, AHCYL2, AIF1L, AIP, AK1, AK3, AKAP12, AKAP17A, AKAP8L, AKIRIN2, AKR1B1, AKR1B10, AKR1B15, AKR1C2, AKR1C3, ALDH2, ALDH3B2, ALDOC, ALG13, ALKBH7, ALOX12B, ALOX5, ALPK1, AMMECR1L, AMTN, ANG, ANKLE2, ANKRA2, ANKRD35, ANKRD9, ANO8, ANO9, ANTXR2, AP5Z1, APBA3, APOBEC3A, APOBEC3B, APOE, AQP3, ARF4, ARG2, ARHGAP30, ARHGAP44, ARHGEF12, ARHGEF2, ARHGEF5, ARID3A, ARID3B, ARK2C, ARL1, ARL4A, ARL8B, ARNT, ARRDC4, ARSI, ARTN, ASMTL, ASPHD2, ASS1, ATF4, ATG101, ATG16L2, ATG2A, ATG5, ATOSB, ATOX1, ATP10B, ATP2B4, ATP5MK, ATP6V0B, ATP6V0C, ATP6V1B2, ATP6V1F, ATXN7L3, AVL9, AVPI1, AXL, B3GALT4, B3GNT5, B3GNT8, B4GALT3, B4GALT5, B9D2, BAIAP2L1, BAIAP2L2, BAK1, BASP1, BBC3, BBLN, BCAR1, BCAR3, BCAS1, BCL2L1, BCL2L2, BCL3, BCL9L, BDKRB1, BEND7, BET1L, BEX2, BEX4, BHLHE40, BHLHE41, BICRA, BIK, BIRC3, BLVRA, BLVRB, BMP2, BRD2, BRF2, BRI3, BSDC1, BSPRY, BST2, BTG1, BTG2, BTG3, BTN3A3, BUD31, C10orf105, C11orf68, C12orf76, C17orf100, C18orf21, C18orf32, C19orf33, C1QTNF12, C1orf115, C1orf50, C1orf54, C2CD2, C3, C9orf72, CA11, CA5B, CACNB3, CACNG1, CACNG6, CADM4, CALCOCO1, CALCOCO2, CALU, CAMK2A, CANX, CAPG, CAPN12, CAPN14, CAPN5, CAPNS1, CARD11, CARD19, CARS1, CBLB, CBLC, CBX1, CBX4, CCDC12, CCDC127, CCDC146, CCDC186, CCDC24, CCDC28A, CCDC33, CCDC59, CCDC88B, CCDC93, CCL17, CCL2, CCL20, CCL22, CCN1, CCN2, CCNDBP1, CCNK, CCNL1, CCNT1, CCSER2, CD164, CD46, CD47, CD55, CD58, CD63, CD68, CD70, CD74, CD82, CD83, CD9, CDA, CDC34, CDC42BPB, CDC42EP4, CDC42EP5, CDC50A, CDC50B, CDH5, CDK2AP2, CDK7, CDK9, CDKN1A, CDKN1C, CDKN2B, CDR2, CDRT4, CEACAM1, CEACAM5, CEACAM6, CEACAM7, CEBPB, CEBPD, CEBPG, CEL, CEMIP2, CENPW, CEP95, CERS5, CFAP45, CFAP69, CFB, CFD, CFLAR, CGB5, CGN, CGNL1, CH25H, CHCHD6, CHD2, CHIC2, CHMP1B, CHMP4B, CHMP4C, CHMP5, CIAO2B, CIB1, CIC, CIMAP1B, CIRSR, CITED4, CKB, CLASP1, CLASRP, CLCA4, CLCF1, CLCN6, CLDN12, CLDN23, CLDN4, CLDN7, CLDND1, CLEC2B, CLIC3, CLIC4, CLIP2, CLK3, CLN8, CLTB, CMC2, CMTM8, CNNM4, CNOT12, CNOT3, CNOT8, CNTNAP2, COL1A1, COL22A1, COL27A1, COL9A2, COQ10B, CORO2A, CORO6, COX14, CPD, CPEB4, CPNE8, CPXM2, CRB3, CREBRF, CRTAC1, CRTC2, CRY1, CRY2, CRYAB, CSAD, CSF2, CSNK1D, CSNK1G3, CSNK2A2, CSRNP1, CSRNP2, CSRP1, CSRP2, CST2, CST5, CSTA, CTIF, CTSF, CTSK, CTSL, CUTC, CX3CL1, CXCL8, CXorf38, CYB561A3, CYB5R1, CYP1A1, CYP1B1, CYP24A1, CYP26B1, CYP2F1, CYP2S1, CYP3A5, CYP4F11, CYP51A1, CYRIA, CYSTM1, CYTH1, CYTH2, CYTH3, DAPK1, DAPK2, DAPK3, DBI, DBP, DCAF10, DCAF11, DCP1A, DCP2, DCUN1D3, DCXR, DDA1, DDAH2, DDIT3, DDIT4, DDR1, DDRGK1, DEDD2, DENND2C, DENND2D, DENND3, DENND4C, DEPP1, DGKA, DHCR7, DHPS, DHRS2, DHRS3, DIPK2A, DIS3, DLG5, DMBX1, DMKN, DMWD, DNAJB1, DNAJB9, DNAJC25, DOCK6, DORIP1, DPEP2, DRAM1, DRAP1, DRD4, DTX2, DTX3, DUOX2, DUOXA2, DUSP1, DUSP10, DUSP11, DUSP16, DUSP18, DUSP2, DUSP23, DUSP3, DUSP5, DUSP6, DUSP8, DVL2, DYNLT1, DYRK2, DYSF, E2F3, E2F5, EBI3, EBP, ECH1, ECM1, EDEM1, EDN1, EFCAB14, EFEMP2, EFHD2, EFNB1, EFNB3, EGR1, EGR2, EHBP1L1, EIF1, EIF1B, EIF2S2, EIF4EBP1, ELF3, ELF4, ELOB, ELOF1, ELOVL1, ELOVL4, ELOVL5, ELOVL7, ELP2, EML2, EMP3, ENO2, ENTPD4, EOLA1, EOLA2, EPAS1, EPHA2, EPHB4, EPHX2, ERF, ERMP1, ERRFI1, ESCO1, ESRRA, ETF1, ETNK1, ETNK2, ETS2, ETV4, ETV6, EVA1B, EVL, EXOC3, EXOC3L4, F2RL1, F3, FA2H, FABP4, FADS1, FAM107B, FAM110A, FAM114A1, FAM117A, FAM131A, FAM170B, FAM171A1, FAM209B, FAM3B, FAM50A, FAM89B, FANCE, FASN, FBRS, FBXL12, FBXL16, FBXO45, FBXO46, FCGRT, FCRLA, FDFT1, FEM1B, FEM1C, FERMT2, FFAR2, FGD6, FGFBP1, FHIP2B, FHL3, FKBP5, FLOT1, FLT3LG, FLVCR2, FMO3, FNBP4, FOS, FOSB, FOSL1, FOSL2, FOXA1, FOXD2, FOXJ1, FOXK1, FOXN2, FOXN3, FOXO4, FRK, FRMD3, FRMD8, FSTL3, FTH1, FTL, FUT3, FXR2, FXYD3, FXYD5, FZD4, GAA, GABARAPL1, GABARAPL2, GABPB1, GABRP, GADD45A, GADD45B, GALC, GALNT11, GALNT12, GALNT4, GAREM1, GARRE1, GAST, GATAD1, GBP1, GBP2, GBP3, GBP4, GCA, GCC1, GCH1, GCNT3, GDE1, GDF15, GDI1, GFPT1, GFPT2, GGA2, GINM1, GIT1, GJB3, GJB4, GJB5, GLRX, GM2A, GNA15, GNB2, GNE, GNG4, GNG5, GNPDA1, GOLGA2, GOLGA3, GOLPH3L, GOLT1A, GPC4, GPC6, GPR137B, GPR15LG, GPR37L1, GPRC5C, GPX2, GPX4, GRAMD1A, GRAMD1C, GRAMD2B, GRB7, GRIN3B, GRINA, GRPEL2, GSDMB, GSE1, GSK3B, GSTM1, GSTM2, GSTM3, GTF2E2, GTF2IRD1, GTPBP1, H1-0, H1-10, H1-2, H2AC18, H2AC19, H2AC20, H2AC25, H2AC8, H2BC21, H3-3B, HABP4, HAMP, HAPLN3, HAS3, HBEGF, HBP1, HCAR2, HDIP1, HECA, HELZ, HELZ2, HERPUD1, HES1, HFE, HIVEP1, HLA-A, HLA-B, HLA-DMA, HLA-DPA1, HLA-DRA, HLA-DRB1, HLA-DRB5, HLA-E, HLA-F, HLA-G, HMBOX1, HMGCS1, HMOX1, HNRNPC, HNRNPDL, HOMER3, HOOK1, HOXD1, HOXD11, HRK, HS3ST1, HS3ST2, HSD17B11, HSD17B2, HSDL1, ICAM1, IDI1, IDO1, IDS, IER2, IER3, IER5, IER5L, IFFO2, IFI27, IFI27L1, IFI44, IFI44L, IFI6, IFIH1, IFITM1, IFITM3, IFNAR2, IFNGR1, IFNGR2, IFNLR1, IFRD1, IFT172, IGBP1, IGFBP3, IGFBP4, IGFBP6, IGFBP7, IGFBPL1, IGFL1, IGFN1, IGIP, IKBKE, IL11, IL1A, IL1B, IL23A, IL32, IL36G, IL6, ILDR1, IMPA2, INAVA, INF2, ING2, INO80C, INPP1, INSIG1, INSIG2, IPO13, IRAK2, IRF1, IRF2BP2, IRF2BPL, IRF3, IRF6, IRF9, IRS2, IRX2, IRX4, ISG20, ISLR2, ITGA5, ITPKC, ITPRIP, JADE2, JAGN1, JAZF1, JMY, JOSD1, JPH1, JUN, JUNB, JUND, KANK2, KAT6A, KAZALD1, KCNK1, KCNK5, KCNK6, KCNN4, KCNS3, KCTD10, KCTD11, KCTD9, KDM6B, KDSR, KHNYN, KIAA0513, KIAA1191, KIF13B, KIF21A, KIF3C, KIZ, KLC3, KLF11, KLF2, KLF4, KLF6, KLF9, KLHDC8B, KLHL21, KLHL24, KLHL28, KLHL5, KLHL8, KLK4, KLK8, KPNA7, KRT16, KRT7, KRT80, KRT86, KRTCAP3, KYAT1, KYNU, LACTB, LAMC2, LAMP3, LAMTOR4, LARP1B, LATS2, LAYN, LCAT, LCMT1, LCN2, LCOR, LCP1, LDAF1, LDLR, LEMD1, LETMD1, LGALS3, LGALS7, LGALS7B, LGALS9, LGALSL, LIF, LIMA1, LIN7B, LMTK3, LNX2, LONRF1, LOXL4, LPCAT4, LPIN1, LPXN, LRATD2, LRCH4, LRG1, LRRC28, LRRC32, LRRC73, LRRC75B, LRRC8A, LSMEM1, LTB, LTBP4, LTBR, LY6G6C, LYN, LYPD1, LYPD2, LYPD3, LYPD6, MACIR, MAFF, MAFG, MAOA, MAP1LC3B, MAP1S, MAP2K2, MAP2K7, MAP3K11, MAP3K12, MAP3K13, MAP3K9, MAP7D1, MAPK3, MAPRE3, MARCHF3, MARCKSL1, MARVELD3, MAX, MBOAT2, MBOAT7, MCL1, MDGA1, MDK, MED25, MEF2D, MET, METRNL, METTL25B, METTL9, MEX3A, MEX3B, MEX3C, MFSD2A, MGAT4A, MGRN1, MICA, MICAL2, MICB, MID1IP1, MIDN, MIER2, MINDY2, MKNK2, MKRN1, MLF1, MMD, MMP1, MMP12, MMP13, MMP15, MMP7, MMP9, MNT, MOAP1, MPC1, MPZL2, MRPL49, MSC, MSL1, MSMO1, MT1G, MTAP, MTCH1, MTF1, MTHFR, MTMR11, MTMR14, MTSS1, MTURN, MUC20, MVD, MVK, MX1, MX2, MXD1, MYC, MYD88, MYEOV, MYH14, MYL12A, MYO18A, MYO1D, MYO5B, N4BP1, NAGK, NAMPT, NANOS3, NAPB, NAT9, NAV2, NBEAL2, NBL1, NCCRP1, NCF2, NCK1, NCOA7, NDEL1, NDFIP1, NDRG2, NDUFV2, NECAP2, NECTIN2, NECTIN3, NECTIN4, NEDD4L, NELFA, NES, NEU1, NEURL1B, NEURL3, NFE2, NFE2L1, NFIL3, NFIX, NFKB2, NFKBIA, NFKBIB, NFKBIE, NHSL3, NIBAN1, NINJ1, NIPA1, NKX3-1, NLRP7, NMB, NME4, NMNAT3, NOP53, NOTCH3, NPC1, NPL, NR1H2, NR1H3, NR4A2, NRBF2, NRBP1, NRG2, NRIP1, NRIP3, NSUN4, NTN4, NTRK1, NUAK1, NUAK2, NUFIP2, NUPR1, NXT1, OAF, OAS1, OAS2, OAS3, OCEL1, OCRL, OGFR, OGFRL1, OPTN, ORAI1, ORAI3, OSBP2, OSBPL11, OSBPL2, OSBPL8, OSER1, OSGIN1, OTUD1, OVGP1, OXR1, P2RX4, PACS1, PANK3, PANX2, PAOX, PAPPA, PARM1, PARP12, PARP9, PATL1, PBX4, PCCA, PCGF1, PCOLCE2, PDCD2L, PDE6D, PDGFB, PDK3, PDK4, PDLIM1, PDP1, PDRG1, PDZK1IP1, PEA15, PEDS1, PEDS1-UBE2V1, PELI1, PFDN5, PFKFB2, PGAP6, PGBD5, PGCKA1, PGD, PGGHG, PGLYRP4, PGM2, PGM2L1, PHACTR3, PHAX, PHF1, PHF11, PHF20, PHLDA1, PHLDA2, PHLDA3, PHYHD1, PHYKPL, PI3, PI4K2A, PI4KB, PIAS4, PIGR, PIK3IP1, PIM1, PIM2, PIM3, PINK1, PIP4P1, PISD, PITPNM1, PJA2, PKNOX1, PLAAT3, PLAAT4, PLAT, PLAU, PLAUR, PLCD3, PLCE1, PLEK2, PLEKHA6, PLEKHF1, PLEKHG3, PLEKHG6, PLEKHH2, PLEKHM1, PLEKHM2, PLIN2, PLK3, PLPP1, PLPPR2, PLSCR1, PLSCR4, PLTP, PLXNA3, PMAIP1, PMEPA1, PNCK, PNPLA2, PNPLA7, PNPLA8, POC1B, POFUT2, POLB, POLD4, POLG, POLR1D, POLR2I, POLR3D, POMZP3, POR, PORCN, PPIC, PPIL6, PPM1D, PPP1R12C, PPP1R13L, PPP1R15A, PPP1R18, PPP2CB, PPP2R2A, PPP2R5A, PPP2R5B, PPP3CC, PPTC7, PRAF2, PRDX5, PRICKLE3, PRKAA1, PRKAB1, PRKAB2, PRKCI, PRKD2, PRMT2IP, PRODH, PROSER2, PRRC2B, PRRG1, PRRG4, PRRX2, PRSS12, PRSS22, PRSS3, PRSS8, PRUNE1, PRXL2A, PSG1, PSMB8, PSMB9, PSMD8, PSTPIP2, PTAFR, PTGER4, PTGES, PTGS2, PTMS, PTP4A2, PTPN12, PTPN20, PTPN3, PTPRH, PTPRM, PTPRR, PUS10, PXDN, PXN, PXYLP1, PYROXD2, RAB11FIP4, RAB11FIP5, RAB18, RAB1A, RAB21, RAB22A, RAB24, RAB25, RAB29, RAB31, RAB32, RAB33B, RAB3IP, RAB43, RAB4B, RAB5B, RAB8B, RAB9A, RABAC1, RABGGTB, RAC2, RAD9A, RAET1G, RAET1L, RAI14, RALGPS1, RAP1GAP, RASA2, RASD1, RASD2, RASL12, RBCK1, RBM38, RBM47, RBMX2, RBPMS, RDH11, RDH16, REC8, REEP4, REL, RELA, RELB, REM2, REV1, RFK, RFTN1, RGCC, RGS10, RHBDD2, RHBDL2, RHCG, RHOB, RHOC, RHOF, RHOG, RHOQ, RHOV, RHPN2, RILPL1, RILPL2, RIMKLB, RIMOC1, RIPK2, RIPOR1, RIT1, RLIG1, RMC1, RMND1, RNASE4, RNASE7, RNASEK, RND1, RND3, RNF103, RNF114, RNF138, RNF144A, RNF145, RNF19B, RNF213, RNF39, RNF43, RNF44, RNMT, RPL14, RPL34, RPS26, RRAGC, RRAS, RSAD1, RSAD2, RSPH3, RSRC2, RTN4R, RTP4, RUNDC1, RYBP, S100A12, S100A13, S100A14, S100A6, S100A7, S100A8, S100A9, S100P, SAA1, SAA2, SAA4, SACK1A, SAFB2, SAMD4B, SAMD8, SAP18, SAT1, SAT2, SAV1, SBDS, SBNO2, SBSN, SCN2B, SCNN1A, SCX, SDC4, SDHAF1, SEC14L2, SEC24A, SEC24D, SECISBP2L, SEL1L3, SELENOW, SEMA6A, SERINC1, SERINC2, SERPINA3, SERPINB1, SERPINB3, SERPINB4, SERPINB8, SERPINE1, SERPINE2, SERTAD1, SERTAD2, SERTAD4, SESTD1, SETD1B, SETD9, SEZ6L2, SFN, SFT2D1, SGCE, SGK1, SH2D3A, SH2D4A, SH3BGRL2, SH3BGRL3, SH3BP1, SH3GL2, SH3PXD2B, SH3TC1, SH3YL1, SHANK3, SHFL, SIAE, SIK1, SIN3B, SIPA1, SIRT2, SIX4, SIX5, SKIL, SLC12A4, SLC15A4, SLC16A3, SLC16A5, SLC16A7, SLC19A2, SLC1A5, SLC20A1, SLC25A25, SLC25A28, SLC25A29, SLC25A37, SLC25A44, SLC27A1, SLC29A1, SLC2A3, SLC30A1, SLC30A3, SLC37A1, SLC39A2, SLC40A1, SLC41A1, SLC41A2, SLC43A2, SLC45A4, SLC49A4, SLC4A1AP, SLC50A1, SLC52A3, SLC5A1, SLC5A3, SLC75A1, SLC8B1, SLC9A5, SLC9A8, SLCO1B3, SLMAP, SLPI, SLU7, SLX1A, SMAD3, SMAP1, SMCO4, SMG9, SMIM29, SMNDC1, SMOX, SMTN, SNCA, SNCAIP, SNX22, SNX33, SOD2, SOWAHC, SOX4, SOX7, SOX9, SP1, SPARC, SPART, SPATA7, SPIN4, SPINDOC, SPINK1, SPINT1, SPINT2, SPIRE1, SPIRE2, SPOCD1, SPRR1A, SPRR1B, SPRR2A, SPRR2D, SPRR2E, SPRR2F, SPRR2G, SPRR3, SPTA1, SPTSSA, SQOR, SQSTM1, SREBF1, SRPRA, SRPX, SRPX2, SRSF4, SSBP2, SSPN, ST3GAL3, ST3GAL4, ST6GALNAC4, ST6GALNAC6, STAP2, STAT5A, STK10, STK40, STOM, STRA6, STRN4, STX11, STX12, STX1A, STXBP3, SULT1A3, SULT1A4, SUPT4H1, SUPT5H, SUSD6, SYNGR3, SYTL2, SYTL3, SYVN1, TAB3, TAF1D, TAF7, TAMALIN, TAOK1, TAP1, TAPBP, TAPT1, TBC1D10A, TBC1D10B, TBC1D15, TBC1D17, TBC1D20, TBC1D22B, TBC1D3G, TBC1D3I, TBC1D8, TBCB, TBK1, TBX19, TC2N, TCEAL3, TCF20, TCIM, TCIRG1, TCN1, TCP10L, TCP11L2, TDRD7, TEAD3, TEF, TENM4, TENT5A, TENT5C, TERF2IP, TESK1, TESK2, TFE3, TFPI2, TFPT, TGFA, TGM5, THBD, TICAM1, TICAM2, TIMM9, TINAGL1, TINF2, TIPARP, TJP2, TJP3, TLCD1, TLE2, TLE3, TLK2, TLNRD1, TMBIM1, TMC4, TMC6, TMEM11, TMEM120A, TMEM125, TMEM132A, TMEM135, TMEM140, TMEM147, TMEM154, TMEM170A, TMEM171, TMEM176A, TMEM178A, TMEM184B, TMEM185A, TMEM243, TMEM245, TMEM248, TMEM258, TMEM37, TMEM40, TMEM41B, TMEM51, TMEM54, TMEM63B, TMEM74B, TMEM86B, TMEM8B, TMEM9, TMEM91, TMOD1, TMPRSS2, TMPRSS4, TMUB1, TMUB2, TNF, TNFAIP1, TNFAIP2, TNFAIP3, TNFRSF10A, TNFRSF10B, TNFRSF12A, TNFRSF1A, TNFRSF6B, TNFSF13B, TNFSF9, TNIP1, TNIP2, TNNT1, TOB1, TOLLIP, TOM1, TOR4A, TP53INP2, TPCN1, TPRA1, TPST1, TPST2, TRAF2, TRAFD1, TRAK1, TRAPPC4, TRIB1, TRIB3, TRIM11, TRIM22, TRIM29, TRIM31, TRIM38, TRIM47, TRIOBP, TRIP10, TRNP1, TRPM4, TSC22D3, TSC22D4, TSHZ2, TSPAN1, TSPAN14, TSPAN31, TSPAN5, TSPAN7, TSPAN9, TTC19, TTC39C, TTC9, TTLL3, TUBB2B, TUFT1, TUSC3, TWF2, TXNIP, TXNRD1, TYMP, UAP1, UBALD1, UBALD2, UBAP1, UBD, UBE2E2, UBE2H, UBE2M, UBE2Z, UBFD1, UBL3, UBTD1, UBXN6, UGCG, UGT2B7, ULBP2, UPF3B, UPK3B, USP21, USP47, UST, VAMP2, VAMP4, VAMP5, VANGL2, VASN, VAT1, VGF, VGLL4, VPREB3, VPS18, VPS25, VPS37A, VPS37B, VPS37D, VRK3, VSIG2, VSIG8, WASL, WBP2, WDR37, WDR48, WFDC2, WHAMM, WHRN, WIPI1, WNK2, WNK4, WNT4, WNT7A, WNT7B, WSB2, WWC1, XAF1, XBP1, XDH, YBX2, YES1, YIPF5, YIPF6, YPEL2, YPEL3, YPEL5, YWHAG, ZBED1, ZBTB21, ZBTB43, ZBTB46, ZBTB5, ZC3H12A, ZC3H12C, ZDHHC13, ZDHHC18, ZFAND3, ZFP36, ZFP36L1, ZFP36L2, ZFYVE1, ZFYVE19, ZFYVE27, ZIC2, ZKSCAN1, ZMYM5, ZMYND15, ZNF133, ZNF134, ZNF143, ZNF165, ZNF211, ZNF217, ZNF226, ZNF281, ZNF319, ZNF324, ZNF341, ZNF358, ZNF385A, ZNF419, ZNF467, ZNF513, ZNF524, ZNF529, ZNF543, ZNF562, ZNF579, ZNF581, ZNF609, ZNF672, ZNF766, ZNF773, ZNF805, ZNF823, ZNF841, ZNFX1, ZP3, ZPR1, ZRSR2, ZSCAN9, ZSWIM4, ZSWIM6, ZSWIM8, ZUP1, ZYX
Column: oncotarget-03-132-s001.xls-Sheet1-SYMBOL_6
Caption: run in parallel (see Methods). The lists of locations and transcription Units are in **Supplementary Tables 1**

Paper: PMC3326644 (part 4 of 4)
